Gene lists read by software from the paper's tables and supplementary files (Rummagene). Names were converted to human gene symbols, whatever the organism studied; row order is not kept.

Genes (50): CXCR4, MYC, BIRC5, JAK2, RAD51, TP53, PREX2, FANCC, RIT1, CCNE1, KRAS, RB1, ATM, MCL1, NCOR2, ROS1, EGFR, LRP1B, RECQL4, PTEN, FGFR1, DDR2, PIK3CA, CREBBP, FAM135B, BRCA1, PTK2, RAD51B, BRAF, NF1, ARID2, KDM5A, AKT1, CDKN2A, CDKN2B, FGFR2, KMT2C, PDCD1LG2, ATRX, ZNF703, CCND2, NCOR1, BRCA2, SOX2, ATR, AKT3, CHD2, CHD4, PALB2, PIK3R1
Column: cbm-20-155-s001.docx-4-Gene
Caption: **Supplementary Figure S1**  Click here for additional data file

Paper: PMC9978893
